Source: Rummagene, which extracts columns of genes from supplementary tables. Genes are given as human symbols even where the study used another organism, and not in the table's order.

Genes (811): AASDHPPT, AATF, ABHD14B, ABL1, ACACA, ACER3, ACIN1, ACKR3, ACLY, ACTG1, ADAM17, ADCY1, ADCY9, ADGRB3, ADK, AFF4, AGAP3, AGO1, AGPAT3, AHNAK, AHR, AKAP10, AKAP13, AKIRIN1, AKT2, ALCAM, ALYREF, AMOTL2, ANKRD11, ANKRD52, AP1G1, AP5M1, APAF1, APPL2, ARFGEF2, ARHGEF4, ARMC10, ARPC2, ARRB2, ARVCF, ASIC1, ASPH, ATAD2, ATAD3A, ATN1, ATP11B, ATP5F1A, ATP5MC2, ATP8B2, AUTS2, AVL9, AXIN1, B4GALNT4, BAG4, BCL2L2, BCL6, BICRA, BID, BIN3, BIRC5, BLTP2, BPTF, BRD4, BRPF3, BTBD3, BTBD9, BTG2, BTG3, BTRC, C14orf119, C14orf132, C19orf25, C1orf35, C21orf58, C2CD2L, C6orf132, C6orf136, C6orf62, C6orf89, CABLES2, CACNG4, CALD1, CALM1, CALM3, CALR, CALU, CAP1, CAPN15, CARMIL1, CARNMT1, CASP2, CASP8AP2, CBS, CBX5, CBX6, CCAR2, CCDC136, CCDC186, CCDC43, CCDC71L, CCM2, CCNB1, CCND2, CCNI, CCNT1, CCT3, CCT4, CCT6A, CCT7, CD2BP2, CDK12, CDK17, CDK19, CDK5RAP2, CDT1, CELF1, CENPB, CEP170B, CEP20, CEP295, CEPT1, CHCHD3, CHD1, CHD8, CHERP, CHID1, CHMP7, CIAO1, CITED2, CKAP2L, CLASP1, CLTC, CNN3, CNOT11, CNOT12, CNTNAP1, CNTROB, COG1, COL5A2, COMMD7, COPG1, CSNK1E, CSRNP2, CSTF2, CTDSP1, CTNNBL1, CUL1, CXCL5, CYFIP2, DAAM2, DAB2, DAZAP1, DBN1, DCAF13, DCTN2, DCTN4, DCTN5, DCUN1D5, DDB1, DDI2, DDIT4, DDR2, DDT, DDX1, DDX23, DDX27, DDX39B, DESI1, DHX30, DHX40, DHX9, DIAPH1, DLGAP4, DMPK, DMTN, DNAAF5, DNAJA3, DNAJC19, DNM2, DNMBP, DNMT1, DNTTIP2, DOCK4, DROSHA, DUS1L, DUS3L, DUSP6, DUSP7, DYNC1H1, DYNLL2, DYRK1B, E2F3, EDC3, EDF1, EEF1A2, EEF1B2, EEF1D, EEF2, EFCAB14, EFHD2, EHD2, EIF2S3, EIF3A, EIF3C, EIF3D, EIF3I, EIF4B, EIF4EBP1, EIF4G1, EIF4H, EIF5, ELK4, EMC10, EML6, ENSA, EP300, EP400, EPRS1, EPS8, ERAL1, ERBIN, ERCC6, ERGIC1, ERGIC3, ESD, ESM1, ESPL1, ESS2, ESYT1, ESYT2, ETS2, EWSR1, EYA4, EZH1, EZR, F5, FAF2, FAHD1, FAM168B, FAM216A, FAM221B, FAM222B, FASTKD4, FBLN1, FBN2, FBXL16, FBXO5, FDFT1, FDXR, FHIP1B, FHOD1, FKBP4, FLNA, FMR1, FNIP1, FOXC1, FOXJ3, FOXK1, FOXM1, FOXN2, FPGS, FSTL1, FTH1, FUS, FXR1, FZD5, GABBR1, GAPDH, GARRE1, GATAD2B, GCN1, GDF11, GFPT2, GIGYF1, GJA1, GJA3, GLCE, GLG1, GLUL, GNA12, GNL2, GOLIM4, GOLPH3, GPAT4, GPI, GPR137, GPX4, GRAMD4, GRB10, GREB1, GSK3A, GSTO1, GUCD1, H2AC11, H2AC13, H2AC15, H2AC16, H2AC18, H2AC19, H2AC7, H2AJ, HARS1, HCFC1, HDAC2, HDAC7, HECTD4, HEG1, HES4, HIPK2, HIVEP2, HM13, HMGA1, HNRNPAB, HNRNPDL, HNRNPH1, HNRNPM, HNRNPR, HNRNPU, HOXA10, HOXD13, HSPA1A, HSPA1B, HSPA8, HSPA9, HUWE1, HYOU1, IBA57, IFI30, IFNGR2, IGF2BP1, IGFBP5, IL13RA1, IL6, ILF2, ILF3, INPPL1, IPO5, IRAK1, IRS4, ITGB1, ITPRIPL2, ITSN2, JCAD, JMJD1C, JPH2, JUN, KANSL1, KCTD15, KCTD2, KCTD20, KDELR1, KDM2A, KDM8, KHSRP, KIF1A, KIF1C, KIF22, KIF23, KIF2A, KIFC1, KLC1, KLF3, KLHDC3, KLHL29, KMT2B, KMT2D, KNTC1, KPNB1, KREMEN1, L3MBTL2, LARP4, LCOR, LDLR, LENG8, LEPROTL1, LGALS3BP, LGI2, LIG1, LIG3, LMBR1L, LMNB2, LMX1B, LRFN4, LRIG1, LRP1, LRPPRC, LRRC41, LRRC42, LRRC8A, LRRFIP1, LRRK2, LTBP3, M6PR, MAD1L1, MAN2A1, MAP1B, MAP3K4, MAP7D1, MAPK14, MAPRE3, MARCKSL1, MARK4, MATR3, MAVS, MAZ, MBTD1, MCAT, MCL1, MED1, MED22, MED26, METRNL, MIA3, MICAL1, MICAL3, MID1, MIDEAS, MIDN, MIEF1, MLF2, MLLT6, MLX, MROH7, MRPL20, MRPL3, MRPS25, MSH6, MSRB1, MT-CO1, MT-ND6, MTCL2, MTHFSD, MTMR4, MXD1, MYH9, MYO10, NACA, NAT10, NCOA5, NCOR1, NCR3LG1, NECAP2, NECTIN4, NEFL, NEK7, NELFB, NF1, NFATC1, NFE2L1, NFE2L2, NFIX, NFRKB, NFS1, NGRN, NHERF1, NME4, NMT1, NOC2L, NOMO1, NOMO2, NOMO3, NONO, NPDC1, NPM1, NR2F1, NRDE2, NSD1, NSMF, NSUN2, NUCKS1, NUDCD3, NUMA1, NUP107, NUP214, NUP98, OBSL1, OGFR, OSBPL8, OSER1, OSTF1, OXSR1, P3H3, P4HB, PABPC1, PABPC3, PABPN1, PAF1, PALM2AKAP2, PAM, PAN3, PANK3, PARP1, PBX1, PDCD6IP, PDP1, PEX6, PFKL, PGK1, PHACTR4, PHB1, PHF12, PHF3, PHKA2, PIAS4, PIGB, PIGQ, PIK3C3, PITX1, PLEKHA8, PLEKHG2, PLEKHO1, PLOD1, PLPP3, PLS3, PMM2, POFUT1, POLD3, POLG, POLR1G, POLR2E, POLR3D, PPARGC1B, PPDPF, PPFIA1, PPP1R9B, PPP4C, PPP4R1, PPP4R3B, PPP6R2, PQBP1, PRDX5, PRKDC, PROM2, PRPF6, PRPF8, PRRC2B, PRRC2C, PSAP, PSKH1, PSMD1, PSMD2, PSMD8, PSME2, PSMG4, PTPA, PTPN12, PTPRA, PTPRK, QSOX2, R3HDM4, RAB3D, RAB5C, RAD23A, RADX, RAN, RAP1GAP2, RAPGEF2, RASSF3, RAVER2, RB1, RBBP4, RBBP6, RBM14, RBM47, RBM7, RBMS2, RCC1, RCC2, REEP3, REV3L, RFC2, RGMB, RGP1, RGS12, RHOB, RIC8A, RNF11, RNF169, RNF26, RNPS1, RO60, RP1L1, RPAIN, RPL13, RPL13A, RPL15, RPL18, RPL18A, RPL36, RPL5, RPLP0, RPLP2, RPN2, RPS16, RPS6KB1, RPS9, RRP1, SAMD1, SAP18, SAR1A, SATB2, SBF1, SBNO2, SCAMP3, SCD, SCLY, SCRIB, SCYL3, SDAD1, SDC1, SDE2, SDK2, SEC16A, SEC23IP, SELENON, SEMA4B, SENP3, SERF2, SERINC1, SF1, SFI1, SFT2D2, SGPL1, SHMT2, SIGIRR, SIPA1L3, SKI, SLC15A2, SLC19A2, SLC25A3, SLC25A36, SLC25A44, SLC2A1, SLC35B4, SLC38A2, SLC39A14, SLC3A2, SLC6A8, SLCO4A1, SMAD2, SMC1A, SMCHD1, SMCR8, SMG5, SMS, SNRK, SNRNP200, SNRPD2, SNRPF, SOCS1, SOCS7, SON, SP1, SPAG5, SPEN, SPHK2, SPTAN1, SPTBN1, SREBF2, SRF, SRRM2, SRSF1, SRSF4, SRSF5, SRSF6, SSR2, ST6GALNAC6, STAG1, STARD3, STEAP3, STRADB, STX10, STX16, SUPT16H, SUPT5H, SYAP1, SYMPK, SYNE2, SYT2, SZRD1, TACC3, TAF15, TAF7, TARDBP, TASOR2, TBC1D10B, TBL1X, TBL1XR1, TCF20, TCF7, TEX2, TFPI2, TIA1, TKT, TLN1, TMBIM1, TMBIM6, TMED4, TMEM109, TMEM184B, TMEM237, TMEM248, TMEM50A, TMEM59, TMEM64, TMEM69, TMEM97, TNFRSF10B, TNFRSF12A, TNFSF15, TNPO3, TNRC18, TNRC6B, TOB2, TOMM70, TOP1, TOP2B, TOX3, TPRG1L, TRAM2, TRAP1, TRIM11, TRIM26, TRIM28, TRIM33, TRIO, TRIP12, TRIP13, TRIP6, TSC22D3, TSHZ1, TSLIG3B, TTI1, TTL, TTLL5, TUBA1B, TUBB2B, TXLNA, TXN, TXNIP, TXNRD1, UAP1, UBE2D3, UBE2E2, UBE2N, UBE2S, UBQLN2, UBTD1, UCP2, UGP2, USF1, USP15, USP24, UXT, VAMP2, VAV3, VCF1, VCP, VEGFC, VPS39, VPS53, WASF2, WASHC2A, WASHC2C, WDR43, WDR62, WDR70, WDR93, WEE1, WIZ, WNK1, WNK2, XPNPEP3, XRCC1, YARS2, YBX1, YIPF5, YTHDF1, YWHAE, YY1, ZBTB48, ZBTB5, ZCCHC3, ZDHHC5, ZFAND5, ZFPM1, ZKSCAN1, ZMIZ2, ZNF146, ZNF217, ZNF275, ZNF276, ZNF281, ZNF316, ZNF318, ZNF346, ZNF385A, ZNF512, ZNF550, ZNF592, ZNF611, ZNF621, ZNF623, ZNF652, ZNF711, ZNFX1, ZNHIT6, ZSWIM6, ZSWIM8, ZSWIM9, ZWINT
Column: oncotarget-08-96154-s004.xls-Targets-HG-IEN_vs_NM-Unnamed_6
Caption: were related to ‘microRNAs in cancer’, ‘proteoglycans in cancer’, ‘hepatitis B’ and ‘cell cycle’ (**Supplementary Table 4**)

Genes (777): ABHD10, ABHD3, ACACA, ACTB, ACTG1, ACVR2B, ADAM17, ADAMTS19, ADIPOR1, AGFG2, AGO3, AHSA1, ALDH1A1, ALG3, ALPK3, ANAPC16, ANKRD12, ANP32B, ANXA1, AP1B1, AP1G1, AP3M1, APLP2, APP, ARF1, ARF4, ARID1A, ARL6IP1, ARNT, ASPH, ASXL3, ATF2, ATF4, ATF5, ATL3, ATOSA, ATP11B, ATP7A, ATP7B, ATXN1, ATXN7L3, AUTS2, B3GALNT2, BACE2, BAG3, BAG6, BBC3, BCL2L11, BCOR, BICD2, BIRC3, BIRC6, BMF, BMI1, BMPR2, BPTF, BRD2, BRIX1, BRK1, BRWD1, BTBD7, BTG2, BUB1B, C18orf32, C1orf35, C6orf89, C8orf33, CABYR, CAND1, CANX, CAPRIN1, CASC3, CASKIN2, CASP3, CAST, CAV2, CBFB, CBX2, CCDC47, CCN1, CCNJ, CCSER1, CCT5, CD164, CD4, CD81, CDC27, CDH2, CDK1, CDK18, CDK5R1, CDK6, CDKL5, CDKN1B, CDKN1C, CDKN2AIP, CDS2, CDV3, CEBPD, CELSR2, CEP170, CEP250, CERS2, CHORDC1, CHSY1, CIAPIN1, CILK1, CKAP2, CLCN3, CLDN11, CLDND1, CLIC4, CMBL, CNNM4, CNOT9, COIL, COL5A2, COPA, COPZ1, CORO1A, CORO1C, COX15, CPSF6, CREBL2, CSAG1, CSNK1G1, CSNK2A1, CSTF2T, CTCF, CTNNB1, CTTN, CUL3, CYP1B1, DAG1, DARS2, DAXX, DAZAP1, DBN1, DBNL, DCAF7, DCN, DCUN1D1, DDIT4, DDX20, DDX21, DDX3X, DDX3Y, DDX6, DEGS1, DEK, DERA, DHX8, DICER1, DIRAS1, DKC1, DMWD, DOCK5, DPP8, DPYSL2, DST, DYRK1A, E2F3, EAF1, ECPAS, EEF1D, EEF2, EIF1, EIF1AD, EIF2S1, EIF3B, EIF3E, EIF3I, EIF4EBP2, EIF4G3, EIF5A2, ELF1, ELOB, ENO1, ENTPD1, EPB41L2, EPM2A, ERCC4, ERCC6L, ERLIN1, ESF1, ESR1, ETNK1, ETS1, ETS2, ETV3, EXOSC1, EXOSC10, EZR, FAABTP, FAF2, FAM168B, FAM199X, FAM222B, FAM53B, FAM53C, FASN, FAT1, FBXO21, FBXO3, FBXW2, FERMT2, FICD, FLNA, FLT1, FMC1-LUC7L2, FNDC3A, FNDC3B, FNIP2, FOS, FOXC1, FOXN2, FOXO3, FPGS, FRK, FRS2, FUBP1, FYTTD1, G3BP1, GALNT3, GANAB, GCN1, GDI1, GDI2, GGCT, GJA1, GLO1, GLRX5, GMNN, GNAI2, GNB4, GNG12, GNS, GON4L, GRB10, GSE1, GTF2B, GTF2H1, GTF3C5, H1-10, H4C1, H4C11, H4C12, H4C13, H4C14, H4C15, H4C16, H4C2, H4C3, H4C4, H4C5, H4C8, H4C9, HAPSTR1, HAUS8, HCFC1, HDGF, HDLBP, HECTD1, HECTD2, HEG1, HERC4, HES1, HES4, HEXIM1, HIPK1, HIPK2, HIPK3, HMGA1, HMGB2, HMGCS1, HNRNPA0, HNRNPA2B1, HNRNPD, HNRNPF, HNRNPH1, HNRNPU, HOOK3, HOXA13, HOXA9, HOXB7, HSP90AA1, HSPA14, HSPA5, HSPA8, HTRA2, HUWE1, HYCC2, HYOU1, IARS1, ICAM1, IFIT2, IGFBP4, ILK, IPO5, IQCJ-SCHIP1, IRAK1, IRF2BP2, IRGQ, IRS4, ISG20L2, ITGA8, JAK3, JTB, KARS1, KCNAB3, KCTD12, KDELR2, KIF3B, KIF4A, KIF5C, KIT, KITLG, KLHL27, KMT2C, KMT2D, KMT5B, KNSTRN, KPNA2, KPNA4, KPNA6, KPNB1, LARP4B, LDHA, LEPROT, LGALS3BP, LHFPL2, LIFR, LIN7C, LNPEP, LPCAT1, LRP10, LRSAM1, LTAP1, LYN, LYSMD1, MACF1, MAGED1, MAK16, MAML1, MAP1B, MAP3K4, MARK1, MAZ, MBNL1, MCM3, MCM3AP, MCM7, MDH2, MDM2, MDN1, MEA1, MESD, METAP2, METTL2B, MEX3A, MFAP3, MGAT4B, MIA3, MIDN, MIER3, MIGA1, MINK1, MKI67, MLEC, MME, MMGT1, MMP1, MOB1A, MORF4L1, MROH1, MROH8, MRPL19, MTA2, MTERF4, MTF1, MTRFR, MYBL1, MYC, MYLIP, NACC2, NAPEPLD, NARS1, NCAPD2, NCKAP5L, NDC1, NEK7, NFATC3, NFIC, NFYB, NGRN, NHLRC3, NKAPD1, NKRF, NKTR, NLE1, NOAZFP, NOLC1, NOTCH2, NR2C2AP, NRP1, NSD1, NSMF, NSUN5, NUCKS1, NUF2, NUP43, NUP58, NUP88, NUP93, OAT, OAZ2, OBI1, OGFOD1, OLA1, ORMDL3, OSBPL10, OSBPL8, OSTM1, OTOG, OXR1, P2RX4, PABPC1, PABPC3, PACS2, PAFAH1B2, PAIP2, PAN2, PANK3, PARK7, PBX2, PCBP2, PCNT, PDGFD, PDXDC1, PEBP1, PELI2, PER2, PFAS, PFDN6, PFN1, PGBD4, PHACTR4, PHAX, PHC2, PHF1, PHF10, PHRF1, PIGQ, PIN4, PIP5K1A, PKM, PKP2, PLEKHA3, PLXNB2, PMP22, POFUT1, POFUT3, POLD2, POLE, POLR2A, POM121, POMGNT1, PPM1H, PPP1R15A, PPP1R2, PPP2CB, PPP2R1A, PPP2R2A, PPP4R2, PPP6C, PPRC1, PRDX4, PRELID1, PRICKLE4, PRKAA2, PRKAB2, PRPS1, PRRC2A, PRRG1, PSIP1, PSMC4, PSMD12, PSME3, PTBP3, PTDSS2, PTEN, PTPRJ, PTPRM, QKI, QSER1, RAB11FIP2, RAB1A, RAB5B, RABL6, RAI14, RANBP10, RAP1GAP2, RAPH1, RARS2, RASEF, RASSF3, RBBP7, RBFOX2, RBM10, RBM15B, RBM17, RBM4, RBMS1, RBSN, RC3H2, RCHY1, RCSD1, RECK, RELT, RETREG3, REV3L, RFC1, RFX7, RGMB, RNF10, RNF19A, RNF215, RNF24, RNF4, RNF44, RO60, RPL12, RPL41, RPL8, RPRD2, RPS14, RPS17, RPS2, RREB1, RRP12, SACK1D, SACK1G, SAP30L, SAPCD2, SART1, SATB1, SCAF8, SCARB2, SCD, SDC1, SDC2, SDCBP, SDHA, SEC23A, SEC24B, SEC24C, SECISBP2L, SEH1L, SELE, SEMA6D, SERBP1, SERINC1, SERINC3, SERTAD2, SERTAD4, SESN2, SESN3, SETD1B, SF3B3, SF3B6, SFT2D2, SFXN1, SGPL1, SGTB, SHISA2, SHLD2, SIX1, SKIC2, SLAMF6, SLC16A6, SLC20A1, SLC25A10, SLC25A36, SLC25A51, SLC30A1, SLC35A2, SLC35D1, SLC35F6, SLC37A4, SLC39A6, SLC39A9, SLC40A1, SLC44A1, SLC4A7, SLC6A9, SLF2, SLFN11, SMARCA4, SMARCA5, SMC6, SNAP23, SNRPB, SNRPD1, SNX4, SOD2, SON, SORT1, SP2, SPAG9, SPARC, SPATS2L, SPTBN2, SQSTM1, SRRM2, SRRT, SRSF2, SS18, SSH2, SSR3, STAMBP, STAT5A, STC1, STK39, STMN1, STOX2, STRN, STX3, SUN2, SUPT16H, SV2A, TAB3, TACC1, TAF3, TAF6L, TANGO6, TAOK1, TATDN2, TCEAL1, TCERG1, TCF12, TCOF1, TENT5A, TET2, TEX10, TFAP2A, TFG, THBS1, THOP1, TIAM2, TIMM50, TIMP2, TIMP3, TIPARP, TLE3, TLK1, TLN1, TMBIM6, TMED7, TMED7-TICAM2, TMEM127, TMEM245, TMEM248, TMEM59, TMEM64, TMOD3, TMUB1, TNFSF10, TNKS2, TNPO2, TNRC18, TNRC6B, TOM1, TOP1, TOP3A, TP53, TP53INP1, TPCN1, TPD52, TPM2, TRAM1, TRAP1, TRIM32, TRIM33, TRIM35, TRIM44, TRIM71, TRMO, TRMT5, TRPS1, TSC22D3, TSPAN13, TUB, TXLNA, TXLNG, TXN, UBA1, UBA3, UBE2D1, UBE2J1, UBE2J2, UBE3C, UBE4A, UBIAD1, UBN2, UBR4, UBR7, UBTD2, UBXN2B, UGCG, UHRF2, ULK3, UNC5C, UROD, USP15, USP8, USP9X, VAPB, VCAN, VCL, VCP, VEZF1, VPS16, WASF2, WDR6, WDR75, WDR82, WEE1, WSB2, XBP1, XPO6, XRN1, YES1, YLPM1, YOD1, YWHAG, YWHAH, YY1AP1, ZBTB10, ZBTB33, ZBTB35, ZBTB5, ZBTB7A, ZC3H11A, ZC3H15, ZCCHC14, ZCCHC24, ZCCHC9, ZEB2, ZFAND6, ZFHX3, ZFP36L1, ZFP36L2, ZFR, ZFYVE16, ZFYVE9, ZMYND11, ZNF121, ZNF226, ZNF227, ZNF367, ZNF451, ZNF460, ZNF510, ZNF616, ZNF629, ZNF638, ZNF708, ZNF711, ZNF714, ZNF749, ZNF76, ZNF770, ZNF772, ZNF91, ZRANB1, ZSWIM6, ZW10
Column: oncotarget-08-96154-s004.xls-Targets-HG-IEN_vs_NM-Unnamed_7
Caption: were related to ‘microRNAs in cancer’, ‘proteoglycans in cancer’, ‘hepatitis B’ and ‘cell cycle’ (**Supplementary Table 4**)

Genes (1877): ABAT, ABCB10, ABCF2, ABHD17B, ABHD17C, ABHD18, ABHD2, ABI1, ABL1, ABL2, ACAP2, ACLY, ACO1, ACOX1, ACVR1, ACVR1C, ACVR2B, ADAM9, ADAMTS1, ADAMTS2, ADAMTSL3, ADAR, ADCY6, ADD1, ADD3, ADGRA3, ADGRG1, ADH1B, ADH5, ADNP, ADORA2B, AFAP1, AFDN, AFF3, AFF4, AFG3L2, AFTPH, AGAP1, AGAP2, AGAP5, AGO2, AGO3, AGRN, AHCTF1, AHDC1, AHNAK, AKAP11, AKAP6, AKIRIN1, AKIRIN2, AKR7A2, AKT1S1, ALAS1, ALCAM, ALDH1L2, ALDH5A1, ALDH9A1, ALDOA, ALG8, ALG9, AMMECR1, AMOTL2, ANAPC5, ANGEL2, ANGPT1, ANKFY1, ANKHD1-EIF4EBP3, ANKLE2, ANKRD13C, ANKRD2, ANKRD30B, ANKRD40, ANKRD52, ANP32B, ANP32E, ANXA11, ANXA5, AOX1, AP1G1, AP1S2, AP3D1, AP3M1, AP4E1, APEX1, API5, APLP2, APOF, APPBP2, AREL1, ARF3, ARFGAP2, ARFGEF1, ARFGEF2, ARHGAP11A, ARHGAP12, ARHGAP32, ARHGAP5, ARID3A, ARID5B, ARIH2, ARK2N, ARL4C, ARL5B, ARL6IP1, ARL6IP5, ARL8B, ARMC8, ARMCX1, ARMCX2, ARMCX3, ARPC1A, ARPC4, ARPP19, ARRB1, ARRDC4, ASAP1, ASB1, ASB7, ASCC3, ASPH, ASPM, ATAD2, ATAD2B, ATF2, ATF7IP, ATG3, ATL3, ATN1, ATP13A3, ATP2B1, ATP5F1E, ATP5MC3, ATP5MK, ATP6V0B, ATP6V1A, ATP6V1C1, ATP7B, ATXN1, ATXN10, ATXN1L, ATXN2L, B3GALNT2, B3GNT7, B4GALNT1, B4GALT3, B4GALT5, B4GALT7, BABAM2, BACE2, BAG2, BAG4, BAMBI, BAZ1A, BAZ2A, BBX, BCAR3, BCL2L11, BCL3, BCL7B, BCOR, BCORL1, BEND5, BEX3, BHLHE22, BICC1, BID, BIRC6, BLCAP, BLM, BLOC1S6, BLTP1, BLTP2, BMI1, BMP2K, BMP8B, BMPR2, BNIP2, BNIP3, BNIP3L, BOD1L1, BPNT2, BPTF, BRAF, BRAT1, BRD2, BRD4, BRD7, BRD8, BRI3, BRK1, BRPF3, BRWD1, BSCL2, BTBD7, BTG2, BTG3, BUB1, BUB3, C14orf132, C18orf32, C1GALT1C1, C1orf115, C1orf52, C1orf74, C2CD2, C2CD4A, C2orf69, C3orf38, C3orf52, C5orf22, C5orf34, C6orf120, CAB39, CABIN1, CACNG4, CACUL1, CACYBP, CALD1, CALM1, CALM2, CALM3, CALU, CAMK2D, CANX, CAP1, CAPN1, CAPN15, CARNMT1, CASP8, CAT, CATSPERB, CAV1, CBLB, CBX1, CBX2, CBX5, CBY1, CCDC149, CCDC28B, CCNA2, CCND1, CCND3, CCNG1, CCNK, CCNL2, CCNT1, CCNT2, CCR3, CCSER1, CCT3, CCT5, CD2AP, CD44, CD46, CD55, CD99L2, CDC25A, CDC25B, CDC27, CDC42EP3, CDC42SE2, CDC50A, CDCA7, CDH11, CDK10, CDK18, CDK6, CDKN1A, CDV3, CELF1, CELF2, CEMIP, CEMIP2, CENPF, CEP120, CEP128, CEP135, CEP192, CEP78, CERS2, CERS5, CFAP97, CFDP1, CGGBP1, CHAMP1, CHCHD1, CHD1, CHD3, CHD4, CHD6, CHD7, CISH, CKAP2, CKAP4, CKAP5, CLDN3, CLIC4, CLIP1, CLIP4, CLK1, CLK2, CLPX, CLTC, CLU, CMTR2, CNN2, CNN3, CNNM2, CNOT1, CNOT2, CNOT6, CNOT7, CNTLN, COA6, COA7, COL11A1, COL12A1, COL14A1, COL1A2, COL5A1, COL5A3, COMMD2, COPZ1, COQ8A, COX19, CPD, CPEB2, CPEB3, CPEB4, CPNE1, CPNE8, CPT1B, CRACD, CREB1, CREBRF, CRELD1, CRIM1, CRTAP, CRTC2, CRTC3, CRY2, CS, CSDE1, CSF1, CSNK1A1, CSNK1D, CSNK1G1, CTC1, CTCF, CTDP1, CTDSP2, CTNNB1, CTNND1, CTR9, CTSB, CTTNBP2, CUL1, CUL4B, CUL5, CXADR, CXCL12, CXCL16, CXCL2, CXXC1, CYP1B1, CYP24A1, CYP3A4, DAZAP2, DBF4B, DCAF7, DCP1A, DCP2, DCTN4, DCTN6, DCUN1D2, DCUN1D4, DDA1, DDAH1, DDI2, DDX17, DDX18, DDX3X, DDX54, DDX6, DENND11, DENND2C, DENND2D, DENND6A, DERL1, DGKE, DHRS7, DHX15, DHX29, DHX32, DIAPH1, DICER1, DKK1, DLG1, DLGAP5, DLX5, DMAC2, DMTF1, DNAJB14, DNAJB6, DNAJB9, DNAJC12, DNAJC13, DNAJC2, DNAJC27, DNAJC6, DNM2, DNMBP, DOC2B, DOCK1, DOT1L, DPF1, DPF2, DPY19L4, DRG1, DROSHA, DSC2, DSC3, DSN1, DST, DUS1L, DUSP16, DUSP5, DUSP7, DUSP8, DYNC2H1, DYNC2LI1, DYNLL2, DYRK1A, E2F1, E2F7, E2F8, EBF3, ECE1, ECHDC1, ECT2, EDEM2, EDNRA, EDNRB, EDRF1, EEF1D, EEF2, EEIG1, EFHD2, EFS, EFTUD2, EGLN1, EGR1, EHD1, EHMT2, EI24, EIF1, EIF2B4, EIF3B, EIF3F, EIF3I, EIF4EBP1, EIF4G2, EIF4G3, EIF5, EIPR1, ELAVL4, ELF1, ELF2, ELK4, ELN, ELOA, ELOC, ELOVL5, ELP6, EMB, EML1, EML5, EMSY, EN2, ENAH, ENPP1, ENTREP3, EPB41, EPC2, EPDR1, EPG5, EPHA3, EPRS1, EPS8, ERAL1, ERC1, ERI3, ERLEC1, ERLIN2, ERO1A, ESPL1, ETNK1, EXOSC1, EXT1, EYA1, EYA4, EZH2, F11R, F3, FAABTP, FAAP100, FAF2, FAM120C, FAM169A, FAM171A1, FAM174C, FAM193B, FAM217B, FAM222B, FAM234A, FAM47C, FAM78A, FANCA, FAR1, FARP2, FASN, FASTKD5, FAT1, FBH1, FBN1, FBN2, FBXL3, FBXL4, FBXO11, FBXO22, FBXO28, FBXO3, FBXO33, FBXO45, FBXO46, FBXW7, FEM1B, FGD6, FIP1L1, FIZ1, FKBP8, FLCN, FN1, FNBP1, FNBP1L, FNDC3A, FNDC3B, FOSL1, FOXJ3, FOXN4, FOXO3, FOXP4, FRMD6, FRS2, FRYL, FSCN1, FST, FSTL1, FUBP3, FUCA1, FXR1, FZD3, FZD4, G3BP2, G6PC3, GABARAP, GABPA, GALK2, GALNT1, GALNT10, GALNT11, GALNT3, GALNT5, GALNT7, GAPDH, GAPVD1, GATA2, GATA3, GATA6, GATAD1, GATAD2A, GATB, GATM, GCA, GCC2, GDA, GEM, GFM1, GFOD1, GFPT1, GGCT, GGNBP2, GIPC1, GJC1, GLCE, GLO1, GLRB, GLS, GLUD1, GMFB, GMPS, GNA13, GNAS, GNB1, GNB4, GNG12, GNL1, GNPNAT1, GNPTAB, GNS, GOLGA4, GOLGA8B, GOLM1, GOLPH3L, GOLT1B, GOSR1, GPAM, GPBP1L1, GPD1L, GPD2, GPI, GPNMB, GPR107, GPR160, GPR176, GPR75-ASB3, GPS1, GPT2, GSE1, GSK3B, GTF2A1, GTF2H5, GTF3C4, GTPBP10, GXYLT1, H1-2, H1-3, H2AC12, H2AZ1, H2BC11, H3C1, H3C11, H3C12, H3C13, H3C14, H3C15, H3C2, H3C3, H3C4, H3C6, H4C5, HADH, HAPSTR1, HAUS6, HAX1, HBEGF, HDAC9, HEATR3, HECTD1, HEG1, HELZ, HGSNAT, HHIP, HIC1, HIC2, HID1, HIF1A, HIF1AN, HIPK1, HIPK2, HIPK3, HIVEP1, HLTF, HMG20A, HMGB2, HMGCR, HMGCS1, HMGXB4, HMMR, HNRNPA1, HNRNPA2B1, HNRNPF, HNRNPK, HNRNPL, HNRNPU, HNRNPUL2, HOOK1, HOXA10, HOXA13, HOXA5, HOXB8, HOXC11, HOXC6, HPS5, HS2ST1, HSD17B12, HSDL1, HSP90AA1, HSP90AB1, HSP90B1, HSPA4L, HSPD1, HSPH1, HTT, HYCC1, HYCC2, HYI, IBTK, ICE1, ID2, ID3, ID4, IER3, IFFO1, IFNAR2, IGF2R, IGFBP2, IGFBP3, IGFBP5, IKZF5, IL10, IL17RA, IL1RAP, IL24, ILK, IMPA2, INIP, INO80D, INPPL1, INSIG1, INSIG2, IP6K2, IPO5, IPO7, IPO8, IREB2, IRF2BPL, IRF4, IRGQ, ISL1, IST1, ITCH, ITGB1, ITGB5, ITPKB, ITPRID2, ITSN1, ITSN2, JAK1, JAZF1, JMJD1C, JMY, JOSD1, JPT1, JRKL, JUNB, KARS1, KATNBL1, KBTBD2, KCNB2, KCNJ6, KCNN3, KCTD2, KCTD20, KCTD21, KDELR2, KDM2A, KDM3B, KDM5A, KDM5B, KDM6A, KDM6B, KHDRBS1, KHSRP, KIAA0319L, KIAA0586, KIAA1191, KIAA1549, KIAA2013, KIDINS220, KIF1B, KIF1C, KIF21A, KIF26A, KIF2A, KIF3B, KIF5B, KIFBP, KIFC3, KLC1, KLF10, KLF3, KLF6, KLHDC10, KLHDC2, KLHDC3, KLHL15, KLHL21, KLHL28, KLHL42, KLHL9, KLKB1, KLRG2, KMT2C, KMT2D, KMT5B, KPNA5, KPNA6, KPNB1, KRT80, KSR1, KYNU, LAMC1, LAPTM4A, LAPTM4B, LARP1, LARP4, LARP4B, LBH, LBR, LCOR, LCORL, LDHB, LDLR, LHFPL2, LIF, LIFR, LIMA1, LIMD1, LIMK1, LIMK2, LIN28B, LIN54, LIN7C, LIN9, LIPT2, LITAF, LMF2, LMNA, LMNB1, LMNB2, LNPEP, LONP2, LONRF1, LONRF2, LPCAT1, LPP, LRATD2, LRIG3, LRP3, LRPPRC, LRRC58, LRRC8B, LSM3, LSM5, LTA4H, LTAP1, LTBP1, LTN1, LUC7L3, LY6G5B, LYAR, LYPD3, LYPLA2, LYSMD3, LZTS2, MACF1, MAD2L1BP, MAF1, MAFK, MAGEF1, MAGT1, MAL2, MAML3, MAN2A1, MAP1A, MAP1B, MAP2K4, MAP3K4, MAP3K5, MAP3K7, MAP3K9, MAP4K4, MAP7D2, MAPK1, MAPK14, MAPK3, MAPK8, MAPK9, MARCKS, MARCKSL1, MARK3, MARS2, MASTL, MATCAP2, MB21D2, MBD1, MBTD1, MCL1, MCM6, MCM7, MDH2, MDM2, MDM4, MDN1, MEAF6, MED12L, MED13, MED13L, MED14, MED26, MED6, MEF2A, MEGF9, MESD, MET, METTL3, MEX3C, MFHAS1, MFN1, MFN2, MGA, MGAT4A, MICU3, MID1IP1, MIDN, MIER3, MIMS1, MINPP1, MIOS, MITF, MKLN1, MKNK1, MKNK2, MLH3, MLXIP, MMD, MMGT1, MMP1, MMP13, MOAP1, MOB1A, MOB3B, MOCS3, MON1B, MORC2, MPHOSPH9, MRPL28, MRPL43, MRPL51, MRPS14, MRPS18B, MRPS35, MRPS7, MRTFA, MSI2, MSL1, MSN, MTCH1, MTCL1, MTCL2, MTDH, MTERF2, MTF1, MTF2, MTMR3, MTMR4, MTSS2, MTX3, MVB12B, MYBBP1A, MYCBP2, MYDGF, MYH9, MYLIP, MYO1C, MYO9A, MYOF, MYT1L, N4BP1, N4BP2L2, NAA20, NAAA, NABP1, NACC1, NACC2, NAP1L1, NAPB, NAPEPLD, NAV1, NAV2, NAV3, NCAPD3, NCDN, NCKAP1, NCOA2, NCOA3, NCOA7, NDEL1, NDFIP2, NDUFC2, NDUFS4, NDUFS6, NDUFV1, NDUFV3, NEBL, NECAP1, NEDD4, NEDD4L, NEK4, NEK6, NEK7, NEO1, NEURL4, NF1, NFASC, NFAT5, NFE2L1, NFE2L2, NFKBIA, NFX1, NGDN, NGLY1, NIFK, NIN, NIPA2, NLK, NLN, NME1, NOAZFP, NOL10, NOL11, NOLC1, NOP9, NOTCH1, NOTCH2, NPAS3, NPEPPS, NPTN, NR1D2, NR2C2, NR2F2, NR2F6, NR3C1, NR6A1, NRAS, NRBP1, NRCAM, NRP2, NSUN5, NUCKS1, NUDT3, NUFIP2, NUP133, NUP153, NUP155, NUP214, NUP58, NUP62, NUP62CL, NXF1, OCRL, OGA, OGFRL1, OGG1, OGT, OLR1, ONECUT2, ORC5, OXA1L, P4HA2, PAAF1, PABPC1, PAICS, PAIP1, PAIP2, PAIP2B, PAK6, PALLD, PALM2AKAP2, PALS1, PAN3, PANK1, PANK3, PAPOLG, PAPPA, PAQR7, PARD6B, PARP1, PATZ1, PAX3, PAX7, PAX9, PAXBP1, PBXIP1, PCDH10, PCDH17, PCIF1, PCLO, PCM1, PCMTD2, PCYOX1, PDE4DIP, PDE7A, PDE8A, PDGFRB, PDHX, PDK4, PDLIM5, PDP1, PDPK1, PDS5B, PDZD8, PEAK1, PEG10, PEX11B, PEX5, PFKL, PGM2L1, PGM3, PHB1, PHF10, PHF12, PHF13, PHF20, PHF3, PHGDH, PHIP, PHLPP2, PIGW, PIK3CB, PIK3R3, PIK3R4, PILRB, PIP4K2B, PISD, PITHD1, PKM, PKP4, PLA2G15, PLAG1, PLAGL1, PLAGL2, PLEKHA3, PLEKHA6, PLEKHA8, PLEKHG1, PLEKHH1, PLEKHJ1, PLK2, PLPP3, PLXNA1, PLXNA2, PLXND1, PMAIP1, PNISR, PNKD, PNMA1, PNPLA6, PNPLA8, POFUT1, POFUT4, POGLUT1, POGZ, POLDIP3, POLR1B, POLR1F, POLR3C, POMK, PON2, POU2F2, PPA1, PPARGC1A, PPIF, PPIG, PPIL4, PPM1G, PPM1K, PPP1CA, PPP1CC, PPP1R10, PPP1R12A, PPP1R15B, PPP2R1A, PPP2R1B, PPP4C, PPP4R1, PPP4R2, PPP6C, PPP6R1, PPTC7, PRCC, PRDM2, PRDX3, PRICKLE2, PRKAA1, PRKAG1, PRKAR1A, PRKAR2A, PRKCD, PRKCH, PRKCSH, PRKD3, PRKDC, PRKX, PRLR, PRNP, PRPF40A, PRPF8, PRR14L, PRR3, PRUNE2, PSAP, PSD3, PSD4, PSMD14, PSRC1, PTAR1, PTBP1, PTBP2, PTBP3, PTER, PTGFRN, PTGR3, PTP4A2, PTPA, PTPDC1, PTPRJ, PTRH2, PTTG1IP, PUM1, PUM2, PURA, PURB, PXDN, PXN, PYGL, QPCTL, QSER1, RAB10, RAB12, RAB14, RAB18, RAB20, RAB30, RAB3B, RAB3IP, RAB5B, RAD21, RAD54L2, RAI14, RALGAPB, RANBP2, RANGAP1, RAP2B, RAPGEF1, RAPGEF2, RASEF, RASGEF1B, RASSF3, RASSF8, RB1CC1, RBBP5, RBBP7, RBM12, RBM12B, RBM18, RBM23, RBM26, RBM47, RBM48, RC3H1, RC3H2, RCAN1, RCAN2, RCBTB1, RCC1, RCN2, REEP1, REEP3, REL, RELN, RELT, RER1, RESF1, REST, RFC1, RFTN1, RGL2, RGMB, RHEB, RHOB, RHOBTB1, RIC1, RICTOR, RIDA, RIMKLA, RINT1, RIT1, RLF, RLIM, RMDN3, RMND5A, RNASET2, RND3, RNF111, RNF141, RNF168, RNF217, RNF38, RNF40, RNF41, RNGTT, RNMT, RO60, ROBO1, ROCK2, RORA, RPA2, RPF1, RPIA, RPL17, RPL17-C18orf32, RPL19, RPL23, RPL23A, RPL31, RPL38, RPN1, RPN2, RPRD2, RPS15A, RPS20, RPS24, RPS6KA3, RPS6KA5, RPTOR, RRAGD, RREB1, RRM2, RRP7A, RSF1, RTKN2, RTN4, RUFY3, RUNX1, RYBP, S1PR3, SACS, SAFB, SAMD4A, SAMD8, SAR1B, SARAF, SASH3, SATB1, SATB2, SCAF11, SCAI, SCAMP3, SCML1, SCNN1A, SCYL2, SDAD1, SDCBP, SDE2, SEC14L1, SEC16A, SEC23B, SEC24A, SEC24B, SEC61A1, SEC62, SECISBP2L, SEL1L, SELENOP, SEMA6A, SEMA6D, SEMA7A, SENP1, SENP2, SERBP1, SERP1, SERPINE2, SERPINH1, SERTAD2, SERTAD3, SESN2, SESN3, SESTD1, SETD2, SETD7, SETX, SF1, SF3B1, SF3B2, SF3B3, SF3B4, SFT2D2, SFXN1, SFXN4, SFXN5, SGK1, SGPL1, SGPP1, SH2B1, SH2B3, SH3BP2, SH3PXD2A, SHC1, SHISA5, SIDT2, SIK1, SIK2, SIKE1, SIN3A, SIRT1, SIX4, SKA2, SKIC3, SKIL, SLAIN2, SLC10A7, SLC12A7, SLC15A4, SLC16A1, SLC16A9, SLC18B1, SLC1A5, SLC20A1, SLC22A23, SLC25A23, SLC25A25, SLC25A5, SLC25A51, SLC2A3, SLC30A2, SLC30A9, SLC35A5, SLC35E2B, SLC35F3, SLC35F5, SLC39A6, SLC43A1, SLC4A8, SLC5A3, SLC5A6, SLC67A2, SLC6A8, SLC7A1, SLC7A11, SLC7A2, SLC7A5, SLCO3A1, SLFN5, SLIT1, SLIT2, SLK, SMAD7, SMAD9, SMARCA2, SMC1A, SMG8, SMIM13, SMIM21, SMIM8, SMURF1, SNAI2, SNAPC4, SNN, SNRK, SNRNP200, SNRNP27, SNRPB, SNTB2, SNX11, SNX12, SNX14, SNX15, SNX19, SOAT1, SOCS5, SOCS6, SOWAHC, SOX11, SP1, SP6, SPAG17, SPAG9, SPARC, SPATA13, SPCS3, SPEN, SPIDR, SPPL2A, SPRY2, SPRY4, SPRYD3, SPTBN1, SPTLC2, SPTY2D1, SPX, SRCAP, SREK1IP1, SRP14, SRR, SRRM2, SRSF1, SRSF5, SRSF9, SS18L1, SSH1, SSH2, SSR1, SSRP1, ST14, ST3GAL2, STAMBPL1, STARD7, STAT2, STAU1, STC2, STIMATE, STING1, STK35, STK4, STMN1, STOM, STON2, STOX2, STRN, STRN4, STX6, STYX, SUB1, SUCO, SUGP2, SULF1, SULT4A1, SUMO3, SUPT6H, SUPV3L1, SUSD6, SYNE2, SYNJ1, SYNM, SYT4, SZRD1, TAF1, TAF2, TAF3, TAF4B, TAF7, TANC1, TAOK1, TARDBP, TBC1D4, TBC1D9, TBL1XR1, TBP, TBPL1, TBX3, TCEA1, TCIM, TEAD1, TENT5C, TERF2, TEX15, TEX22, TFPI, TFRC, TGFBR1, TGFBR2, TGFBR3, THBS1, THBS2, THOC3, THRA, THUMPD1, TICRR, TIMCC, TIMM10, TLE3, TLE4, TLNRD1, TM2D3, TM9SF3, TMBIM6, TMCC1, TMED10, TMED5, TMED7, TMED7-TICAM2, TMEM11, TMEM123, TMEM127, TMEM167A, TMEM170B, TMEM201, TMEM218, TMEM231, TMEM242, TMEM243, TMEM248, TMEM250, TMEM254, TMEM39A, TMEM39B, TMEM41B, TMEM50A, TMEM59, TMEM60, TMEM64, TMEM68, TMEM87B, TMEM91, TMPRSS2, TMSB10, TMTC1, TMTC3, TMTC4, TNC, TNFAIP3, TNFRSF25, TNFSF9, TNKS2, TNPO1, TNRC18, TNRC6A, TNRC6B, TNRC6C, TNXB, TOB1, TOB2, TOMM5, TOMM6, TOMM70, TOP2A, TOR1A, TOR1AIP1, TOR2A, TP53, TP53I11, TPCN1, TPM3, TPP1, TPR, TRAF7, TRAPPC10, TRAPPC11, TRAPPC14, TRAPPC8, TRAPPC9, TRIB1, TRIM24, TRIM27, TRIM28, TRIM32, TRIM33, TRIM37, TRIM44, TRIM59, TRPS1, TRRAP, TSC1, TSC22D1, TSC22D2, TSC22D3, TSEN34, TSLIG3A, TSPYL1, TSR1, TTC39A, TTC39C, TTC5, TTPAL, TUB, TUBA4A, TUBB4B, TULP4, TUT1, TWSG1, TXLNA, TXLNG, TXN2, TXNIP, TYK2, U2AF2, UAP1, UBA1, UBAP1, UBE2B, UBE2D3, UBE2F, UBE2G2, UBE2J1, UBE2K, UBE2W, UBE4A, UBFD1, UBR1, UBR4, UBR5, UBXN1, UBXN2A, UBXN7, UGCG, UGP2, UHMK1, UMAD1, UNKL, UPF2, UQCC6, USP21, USP22, USP24, USP25, USP31, USP34, USP42, USP44, USP46, USP47, USP6NL, USP9X, UTP14A, UTP20, VAPB, VAV2, VAV3, VBP1, VCAN, VCF1, VCL, VCP, VCPIP1, VDAC3, VDR, VEGFA, VEZF1, VIRMA, VLDLR, VMA12, VPS26A, VPS4B, VPS52, VPS8, VSIR, WARS1, WARS2, WBP1L, WDCP, WDFY2, WDHD1, WDR1, WDR26, WDR33, WDR37, WDR5, WDR82, WEE1, WFS1, WIPI2, WNK1, WNT9A, WSB1, WSB2, WT1, WWC1, XBP1, XPC, XPO1, XPO6, XPOT, XPR1, XYLT2, YAP1, YPEL3, YRDC, YTHDC2, YWHAB, YWHAE, YWHAG, YY1AP1, ZBED5, ZBED6, ZBTB1, ZBTB10, ZBTB18, ZBTB20, ZBTB21, ZBTB25, ZBTB33, ZBTB34, ZBTB37, ZBTB38, ZBTB39, ZBTB41, ZBTB44, ZBTB47, ZC3H11A, ZC3H4, ZC3HAV1, ZCCHC3, ZDBF2, ZDHHC2, ZFHX3, ZFP1, ZFP36, ZFP36L1, ZFP36L2, ZFP91, ZFR, ZFY, ZFYVE9, ZHX1, ZIC2, ZIC5, ZKSCAN5, ZMAT2, ZMYM2, ZMYM4, ZMYND11, ZMYND8, ZNF100, ZNF106, ZNF121, ZNF124, ZNF138, ZNF148, ZNF207, ZNF217, ZNF253, ZNF267, ZNF268, ZNF275, ZNF281, ZNF292, ZNF346, ZNF408, ZNF430, ZNF431, ZNF45, ZNF451, ZNF462, ZNF518A, ZNF562, ZNF579, ZNF597, ZNF608, ZNF618, ZNF621, ZNF639, ZNF652, ZNF655, ZNF662, ZNF675, ZNF678, ZNF682, ZNF697, ZNF70, ZNF708, ZNF711, ZNF714, ZNF726, ZNF746, ZNF780B, ZNF8, ZNF800, ZNF81, ZNF90, ZNHIT2, ZPR1, ZSWIM6, ZW10, ZWINT, ZZZ3
Column: oncotarget-08-96154-s004.xls-Targets-HG-IEN_vs_NM-Unnamed_9
Caption: were related to ‘microRNAs in cancer’, ‘proteoglycans in cancer’, ‘hepatitis B’ and ‘cell cycle’ (**Supplementary Table 4**)

Genes (296): ABCC10, ACAP2, ACTG1, AGPAT1, AHNAK, AHSA1, AJUBA, ALDOA, AMFR, AMMECR1L, ANKRD52, ANKRD6, ANPEP, AP3B1, ARID1A, ARID3A, ARL2, ASB1, ASF1B, ASPH, ASXL1, ATF4, ATP13A3, ATP2B1, ATP2C1, ATP5MG, ATP6V1E1, ATXN7L3B, AXL, B3GALT5, BAIAP2, BCL2L2, BNIP3L, BRPF1, BTG2, C5orf24, CAPRIN1, CAVIN1, CBLB, CCDC80, CCNG1, CD151, CD164, CD63, CD81, CDC25B, CDC42BPB, CDC50A, CDK17, CENPB, CFAP157, CHCHD6, CHP1, CHRNA10, CLIC1, CLIC4, CNIH1, CNOT12, COL12A1, COL1A1, COL2A1, COL4A2, COL6A1, COL8A1, COPB1, COPB2, CPNE7, CRKL, CTNNB1, CTSC, CTU2, DAD1, DBP, DCAF10, DCAF5, DDR2, DNAJC13, DNMT1, DUSP16, EIF4A3, EIF4G1, ELMO1, ENDOD1, ENPP1, EPG5, ERN1, ERRFI1, ETF1, ETS1, EZH2, FAM120A, FAM222B, FAM91A1, FAT1, FBLN5, FBN1, FBXW7, FGFR1, FH, FIGNL1, FLNA, FLOT1, FN1, FOXK1, FST, GALNT7, GIGYF1, GJA1, GNAI2, GP2, GPAT2, GPBP1L1, GRSF1, GUCY1A2, H3C10, HECTD1, HECTD4, HERC1, HMGA1, HMGA2, HOXA10, HPCAL1, HSPA5, HSPD1, HSPG2, IER3, IGFBP3, IST1, ITPR3, ITPRID2, JAG2, JAK1, JUP, KIF1B, KIF21A, KIFC3, KPNA5, LAMP1, LARP1, LEPR, LIMA1, LRATD2, MAGEF1, MAP1B, MAP2K3, MAP2K5, MAP3K13, MAPK1, MAPK8, MAPKBP1, MCM5, MCM6, MCM7, MDM2, MECP2, MED20, MINK1, MLH1, MSH6, MSN, MTPN, MYADM, NACC2, NAV1, NAV2, NCKAP1, NDST1, NDUFC2, NEK7, NFIC, NPC1, NPR1, NR3C1, NRAS, NRIP1, NRP1, NSD1, NUCKS1, NUP214, PABPC1, PAK2, PALM2AKAP2, PBX2, PCBP1, PCDH7, PCM1, PEBP1, PFDN4, PFKFB2, PGK1, PHC2, PIAS1, PIGC, PLIN5, PLXNA2, PLXNB1, PNPLA2, POU4F2, PPIF, PRDX4, PRKAR1A, PRPF8, PSAP, PSMD10, PTEN, PTX3, PXN, QKI, RAB11A, RAB14, RASA1, RBMS1, RBPMS, RCOR3, RNF103, RNF38, RPL4, RPS6KA3, RTL10, RUNX1, SCAMP2, SERPINA1, SERPINA7, SGTA, SHISA5, SLC12A7, SLC1A5, SLC31A1, SLC39A14, SLC47A1, SLIT2, SMARCA5, SMARCD1, SNX30, SPCS3, SPRED1, SQSTM1, SRD5A3, SRGAP1, SRGAP2C, SRRM2, SSRP1, STAG2, STAT3, SURF4, TAF1B, TAGLN2, TAPT1, TAX1BP3, TBL1XR1, TEAD1, TECR, THAP12, THBS1, TIMP1, TM9SF1, TM9SF2, TMEM127, TMEM147, TMEM185B, TNFRSF21, TNRC6B, TP53, TPD52L2, TPP1, TSPAN17, TUBA1B, TUBA3C, TUBA4A, TWIST1, UBE4A, USP11, USP22, VEGFA, WASF3, WBP1, WDFY1, WDR41, WNK1, XBP1, XPO4, XPR1, YAP1, YWHAQ, ZBTB33, ZDHHC4, ZDHHC8, ZEB2, ZFP36L1, ZMYM4, ZNF384, ZNF426, ZNF451, ZNF518B, ZNF710, ZNF875
Column: oncotarget-08-96154-s004.xls-Targets-HG-IEN_vs_NM-Unnamed_10
Caption: were related to ‘microRNAs in cancer’, ‘proteoglycans in cancer’, ‘hepatitis B’ and ‘cell cycle’ (**Supplementary Table 4**)

Paper: PMC5707088 (part 12 of 17)
